Gene lists read by software from the paper's tables and supplementary files (Rummagene). Names were converted to human gene symbols, whatever the organism studied; row order is not kept.

Genes (12): C12orf57, C2, C3, C4A, C5, C6, C7, C9, H1-0, HMX1, HSPB8, RLN2
Column: mmc2.xlsx-Table_1-Unnamed_2

Paper: PMC11446607
